Paper: PMC8262322
Gene lists read by software from the paper's tables and supplementary files (Rummagene). Names were converted to human gene symbols, whatever the organism studied; row order is not kept.

Column: jciinsight-6-147535-s231.xlsx-Table_S6-Supplementary_Table_S6_Differentially_expressed_genes_LOGFC_1_and_adj_p_value_0_05_enriching_the_term_Cytokine-mediated_signaling_pathway_GO_0019221
Caption: Supplemental Tables 1-16
Genes (120): RNASEL FLRT2 BIRC3 TRIM31 MAP2K6 CD4 TNFSF14 TNFSF8 IRF8 OASL CASP1 IFI35 CXCL13 IRAK2 FCGR1A LMNB1 POU2F1 TNFSF15 TRIM22 TRIM25 ADAR TANK OPRM1 IL2RG PSMB9 F13A1 XAF1 SOCS2 STAT1 CNTF CXCR1 RSAD2 IL18RAP INPP5D CD36 STAT4 LCP1 SOCS1 BCL2 DUOX2 CD80 CXCL9 CCL2 CSF2RA FASLG CEACAM1 IFIT1 IL20RB ZEB1 IFITM2 TRIM21 CCR1 MX1 OAS1 GBP2 TNFRSF9 CD300LF CCL8 PML IL1B CXCL6 TRIM5 TNFSF13B IL21R CCR5 NANOG IFITM1 BST2 IFIT2 BGN NR4A3 CD40LG IFI6 LEPR IRAK3 IL15RA ZNF675 TRIM34 OAS3 AIM2 CCL4 IRF4 GBP1 IFIT3 JAK2 STAT2 TEC IL12RB2 CBL IL10RA MSN IL18BP ST18 OAS2 PLVAP ISG20 CCL3 CSF1 CXCL11 IL7R ISG15 CXCL10 CCND1 MX2 IFITM3 MTAP CCL22 CD86 IL12RB1 HGF CIITA TRIM38 CSF1R IRF7 IL1RN CCL5 IFI30 FYN BTK BIRC2

Column: jciinsight-6-147535-s231.xlsx-Table_S6-Unnamed_1
Caption: Supplemental Tables 1-16
Genes (48): OASL LMNB1 XAF1 STAT2 RSAD2 IFITM3 CCL4 CXCL10 CCL5 IFIT3 MX1 GBP2 TNFSF13B STAT1 TNFSF14 IL7R F13A1 MX2 IL18RAP IFIT2 IFITM1 CCR1 TRIM22 POU2F1 OPRM1 GBP1 IFIT1 IL10RA CCR5 SOD2 TRIM5 OAS3 CXCL11 IL2RG CXCL9 TRIM38 IRF8 CASP1 OAS2 ZEB1 OAS1 CEACAM1 CD86 ITGAX BIRC3 MTAP IFI6 CXCR2

Column: jciinsight-6-147535-s231.xlsx-Table_S6-Unnamed_2
Caption: Supplemental Tables 1-16
Genes (84): CBL TRIM38 CD80 STAT4 GBP2 CD86 CD36 LCP1 CXCR2 MX2 MX1 ZEB1 IFITM1 IFIT3 ISG15 STAT1 AIM2 CCR5 BTK TRIM22 TRIM34 CXCL11 NR4A3 INPP5D CXCL10 IL1RAP ITGAX BIRC3 OAS3 RSAD2 IFITM3 FLRT2 IFIT1 F13A1 TNFSF13B XAF1 TRIM5 CXCL13 CXCL9 LRRK2 IL21R FASLG JAK3 IL2RA IRF4 RNASEL IFIT2 OASL IL1RN CCR1 IFI6 IL10RA CCL8 IRF8 CCL4 GBP1 LMNB1 PML ITGAM MSN STAT2 CCL2 CD40LG OAS1 OPRD1 MAP2K6 TEC IL18RAP TNFSF14 IL2RG IRAK3 TRIM21 CIITA TNFRSF9 CSF2RA TRIM25 CEACAM1 CASP1 CCL22 OAS2 MTAP IL7R OPRM1 DUOX2

Column: jciinsight-6-147535-s231.xlsx-Table_S6-Unnamed_3
Caption: Supplemental Tables 1-16
Genes (56): IFITM2 IFIT3 OAS1 CXCL11 CD40LG TRIM21 IFI6 OPRM1 IL7R CCL2 XAF1 IFITM3 CCL5 ZEB1 CCL4 CXCL10 IL18RAP TNFSF15 GBP1 TRIM34 OAS3 OAS2 IL2RA IFITM1 MAP2K6 RSAD2 CCL8 MX1 IFIT1 CXCL9 F13A1 TNFSF14 IL2RG IRF8 OASL TRIM5 CCR5 PLVAP CD86 MX2 TRIM22 IFIT2 BIRC3 STAT2 CCR1 FASLG GBP2 STAT4 IFI30 CSF1R TNFSF13B CD80 CASP1 PML IL2RB CEACAM1

Column: jciinsight-6-147535-s231.xlsx-Table_S6-Unnamed_4
Caption: Supplemental Tables 1-16
Genes (86): CIITA CD4 IRF8 BIRC3 ZEB1 ITGAX IL20RB IL1B MX2 CXCL9 CCL2 CD40LG CCL5 RSAD2 IFIT2 IFIT3 IFITM2 IFITM3 CCL22 IFITM1 OAS1 TRIM34 CD86 IL2RA TRIM21 CCR2 INPP5D CEACAM1 LCP1 IL2RG CD80 BTK NR4A3 STAT4 TRIM22 RNASEL TRIM5 CXCR2 OASL CSF2RB GBP1 MSN MX1 MTAP GBP2 IL1RN IRF4 FCGR1A CCR5 CBL CD300LF FASLG PML ADAR IFI6 OPRM1 CXCL13 MAP2K6 IFIT1 IFI30 CCL4 F13A1 IRAK3 FLRT2 TNFSF14 CCR1 STAT2 IL7R OAS3 AIM2 IL10RA OAS2 TNFRSF9 IL18RAP ISG15 CXCL10 IRF7 CXCL12 LMNB1 DUOX2 XAF1 CASP1 CSF1R IL1RAP TNFSF13B CXCL11

Column: jciinsight-6-147535-s231.xlsx-Table_S6-Unnamed_5
Caption: Supplemental Tables 1-16
Genes (27): ZEB1 IFI6 TNFSF13B CASP1 CXCL9 OAS2 OASL MX2 CXCL11 GBP2 XAF1 CXCL10 IFIT2 IFIT3 IL10RA CCL5 IFITM1 MX1 OAS3 RSAD2 IFIT1 CD86 GBP1 OAS1 BIRC3 OPRM1 TRIM5

Column: jciinsight-6-147535-s231.xlsx-Table_S7-Supplementary_Table_S7_Differentially_expressed_genes_LOGFC_-1_and_adj_p_value_0_05_enriching_the_term_Neutrophil-mediated_immunity_GO_0002446
Caption: Supplemental Tables 1-16
Genes (53): MIF TOM1 CYBA EEF2 NAPRT ALDH3B1 NDUFC2 PDAP1 NBEAL2 NME2 APRT DDOST CAPN1 SLPI PYGB TUBB4B S100A9 PTPRN2 ALDOA DPP7 GSDMD FOS LRG1 ACTR1B IMPDH2 S100P HSPA1B CD59 CTSD AGPAT2 JUN CTSH GAA CSTB MVP SLC27A2 PFKL HSPA1A VAT1 MAN2B1 LAMTOR2 PTGES2 QSOX1 CYB5R3 TXNDC5 GSN CTSB LGALS3 PIGR HMOX2 JUNB CXCL8 GSTP1

Column: jciinsight-6-147535-s231.xlsx-Table_S7-Unnamed_1
Caption: Supplemental Tables 1-16
Genes (101): MIF LRG1 JUN HSPA1A LGALS3 CFD QSOX1 ALDOC PSMA2 CAPN1 AGA S100P ENPP4 PYGB CD59 GSN CYBA NAPRT AMPD3 PDAP1 CKAP4 PFKL ALDH3B1 GSTP1 STK11IP PKP1 PGM1 NDUFC2 AGPAT2 DDOST PRKCD MVP DNASE1L1 PTPN6 LTF NIT2 SERPINB6 PPIE LAMTOR1 FUCA1 ATP6V0C PGRMC1 DGAT1 SLC27A2 SLPI SYNGR1 ABCA13 ANPEP PSMB1 VAT1 APEH PIGR HMOX2 PTPRN2 TMT1A CEP290 TMC6 CTSD GSDMD TOLLIP JUNB SVIP ATP8B4 IMPDH2 CST3 GAA MAN2B1 CYB5R3 ORMDL3 TCIRG1 DNAJC5 IMPDH1 PTGES2 CANT1 GALNS ACTR1B GUSB TUBB4B APRT CAT TXNDC5 CSTB RAB4B FOS EEF2 LAMTOR2 PYCARD PSMC3 STXBP2 MLEC TOM1 AP2A2 CDC50A PRDX4 NBEAL2 DPP7 NME2 CTSH HSPA1B COMMD3 RAB24

Column: jciinsight-6-147535-s231.xlsx-Table_S7-Unnamed_2
Caption: Supplemental Tables 1-16
Genes (80): DDOST NAPRT PTPRN2 PRDX4 FOS APEH DYNLL1 QSOX1 JUN LAMP1 EEF2 AGPAT2 MIF NME2 CKAP4 CTSD CYB5R3 CAT LTF ATP8B4 PTPN6 PGRMC1 MVP HSPA1B SLPI VAT1 CD59 PTGES2 MAN2B1 CAPN1 AGA PDXK SLC27A2 CD14 JUNB PYGB ACTR1B CANT1 NDUFC2 LAMTOR1 TUBB4B PKP1 NBEAL2 HMOX2 GSTP1 TXNDC5 CSTB COMMD3 PFKL HSPA1A TMC6 SYNGR1 LAMTOR2 ORMDL3 S100P ALDH3B1 GSDMD IMPDH1 AP2A2 DBNL GAA CTSH PYCARD PSMC3 GALNS IMPDH2 LRG1 TOLLIP APRT ACAA1 STK11IP CEP290 DNAJC5 S100A9 PIGR JUP DPP7 PDAP1 CYBA GSN

Column: jciinsight-6-147535-s231.xlsx-Table_S7-Unnamed_3
Caption: Supplemental Tables 1-16
Genes (27): EEF2 FOS HSPA1B ENPP4 GSTP1 PTPRN2 MIF TMT1A TUBB4B PIGR SLPI CD59 STK11IP ALDH3B1 JUN CTSD ABCA13 TXNDC5 SLC27A2 MAN2B1 ACTR1B CAPN1 AGPAT2 CTSH DDOST DPP7 JUNB

Column: jciinsight-6-147535-s231.xlsx-Table_S7-Unnamed_4
Caption: Supplemental Tables 1-16
Genes (59): PTGES2 HSPA1A PRDX4 ALDH3B1 DPP7 PGRMC1 CYB5R3 GAA CKAP4 CTSH S100P DNAJC5 NAPRT PYGB GSTP1 FOS PDXK AGPAT2 LAMP1 CSTB GALNS PTPN6 NME2 ABCA13 TMC6 LRG1 APRT MVP RAB4B STK11IP SLC27A2 CYBA SLPI ORMDL3 CTSD PDAP1 JUNB HSPA1B CAPN1 CD59 MAN2B1 ACAA1 GSDMD PTPRN2 COMMD3 HMOX2 NDUFC2 MIF EEF2 DDOST NBEAL2 JUN TUBB4B NIT2 TXNDC5 GSN PFKL QSOX1 ACTR1B

Column: jciinsight-6-147535-s231.xlsx-Table_S7-Unnamed_5
Caption: Supplemental Tables 1-16
Genes (32): PYCARD TUBB4B GSTP1 HMOX2 PFKL HSPA1A APEH APRT PTPRN2 QSOX1 JUNB MVP CD59 NME2 JUN HSPA1B ALDH3B1 EEF2 IMPDH2 MIF AGPAT2 PDAP1 CTSH CFD ACTR1B CD14 PTGES2 PIGR STK11IP DNAJC5 FOS SLPI

Column: jciinsight-6-147535-s231.xlsx-Table_S8-Supplementary_Table_S8_LOG_Fold_Change_of_470_genes_from_Cytokine-mediated_signaling_pathway_GO_0019221
Caption: Supplemental Tables 1-16
Genes (433): SPHK1 MAP2K6 IL7 CXCR2 BBS2 NUMBL PML ST18 CNTF CSF2RB OAS1 LSM14A CHUK KLF6 PF4 IFI35 TREX1 LIFR PPARG STAT5B TRAF2 UMOD MX1 TANK IFNK GHR STAT2 CXCR1 PARP9 IL23R IL3 PSMB9 GFI1 ITGAM PTPN2 NMI PTPN6 CREBRF STAT4 TRAIP MED1 CNTFR CCL4 IL17RD CXCL10 IRAK1 CCR3 CASP4 CAV1 ADAM17 CD36 CCR10 EGR1 MPL ECM1 CD24 GPR75 IFNA4 OPRD1 TTLL12 ADAR H2BC21 RIPK2 ZBP1 BST2 FLT3 IL36A STAP1 TRIM44 IL7R IL21R IL2RB HPX YTHDF3 OSMR JAK3 MT3 OASL IFNA1 IFNB1 ADIPOQ C1QTNF4 IRF7 SOCS2 IL31RA EREG SOCS1 RFFL SH2B2 IL6ST PLVAP BCL2 CXCL13 CPNE1 RPS6KA5 DUOX1 TP53 IL5 PELI3 LRRK2 OTOP1 CSNK2B EDN2 SYK GFRA2 TNFRSF9 APPL1 CXCL12 IL12B IFNAR1 IL1A CCL1 IRF8 RIPK1 LEPR IL17RB DOK1 IL13RA1 IRGM SPI1 GREM2 IRF5 TNFRSF11A CCL24 AXL IL17RE IL22RA2 CSF3R LEP SPATA2 TSLP CCL8 IFNAR2 EDN1 PIAS3 SH2B3 APOA1 GPR35 PADI2 CXCL5 IL15RA IFITM3 FLRT2 YTHDF2 BIRC2 IL36B MUL1 IL3RA RNASEL BTK CEACAM1 ZNF675 IL15 IL17A TNFSF15 TFF2 UGCG PDGFB SOD2 CX3CL1 CCND1 CD4 PARP14 TRAF5 CCR1 TNFSF14 GAS6 XCL1 IL18BP CRLF1 IRAK4 MX2 CD40LG CD74 COMMD7 STAT1 IRAK3 IL6 FOXO3 TRIM32 SLIT2 STK39 INPP5D IFNA6 CIITA TXNDC17 SLC27A1 RABGEF1 TRIM22 CCL2 UBE2K ZC3H15 THPO CEBPA APPL2 IRF4 CCL11 IL1R2 TICAM2 IL6R TNFSF13B TBK1 CLDN18 EBI3 IL1B HIF1A ANGPT1 IFITM1 TRAF1 OPRM1 CTR9 IL17F IL1RAP PALM3 ILK CXCL3 VRK2 MYD88 SHARPIN ARG1 TOLLIP IL18 IL5RA GBP2 EPO WNT5A CX3CR1 GFRA3 GAB1 PTK2B TXK PIAS4 FER TIRAP IFNGR1 IFNA14 KRT8 CXCL9 BIRC3 OTUD4 NANOG MMP12 FCGR1A CXCR4 ISG15 IL22RA1 TUT4 RPS6KA4 SIRT1 TRIM25 CD86 CCL19 FOXC1 CCR5 IL10RA NLRC5 KRT18 IL18RAP PPBP TNFSF11 IFNA5 BAD PLCB1 TRAF3IP2 CCL7 PTPRF IRF1 IKBKB NR1H4 STAT5A JAGN1 EXT1 KRAS FCER1G DNAJA3 BBS4 SLC1A1 TRIM5 F3 NOL3 IFIT2 ACTN4 MSN PYCARD RELA KIT CCL5 TJP2 TRAF6 IL2RG WNK1 IFI6 TRIM34 XAF1 TNFSF18 CCR6 IFITM2 ISG20 IL33 CD300LF SMAD4 IL36G IL12RB1 CDC37 JAK1 FADD RBM15 IL17RC TREM2 F13A1 TRIM31 CSF2RA IFNA13 FASLG MAVS TRIM6 CARD14 GBP1 PRKN CSF1 HGF CNOT7 IL1RN CRLF2 TRAF4 ADIPOR2 TNF CNOT9 TRIM21 CCL25 SRC CIB1 PTPRC AKT1 LCP1 PRLR MAPK3 MKKS OSM CDIP1 DCST1 IL36RN IL13RA2 ZEB1 TRIM38 CXCL17 IL20RB IFIT3 IL18R1 CASP1 SLIT3 ROBO1 FKBP1A CXCL1 IFIT1 LMNB1 SIGIRR RSAD2 CCL20 SOCS5 OTULIN ACKR1 AIM2 CCL26 IFI30 STAT6 PTPRN IL2RA OAS2 CCR2 IFNA2 SAMHD1 TNFRSF1A BGN IRAK2 IRF3 JAK2 ACSL1 NR4A3 CCDC3 IL27RA LIMS1 IFNA16 ADIPOR1 IFNE IL38 IFNGR2 IKBKE F2RL1 NFKBIA ITGAX IFNLR1 IL10RB PAFAH1B1 GPS2 PRMT2 IL16 CCL22 DUOX2 OXSR1 CBL IFNG IL20RA CXCL6 HIPK1 CCL3 STAT3 CYLD IL17RA CCR4 ACKR3 METTL3 CSF1R IL1R1 NUP85 TNFSF8 TEC CACTIN FYN TNIP2 CCL17 CD80 IL34 OAS3 TRAF3 CXCL11 IFNA7 LAPTM5 MTAP IL12RB2 YAP1 CXCL2 POU2F1

Column: jciinsight-6-147535-s231.xlsx-Table_S9-Supplementary_Table_S9_LOG_Fold_Change_of_150_genes_from_Neutrophil-mediated_immunity_GO_0002446
Caption: Supplemental Tables 1-16
Genes (147): NCF1 HMOX2 PDAP1 ACE CD300LB ANXA3 DDOST LRG1 MIF ACTR1B SLPI DGAT1 ENPP4 PPIE PSMA2 SVIP SLC27A2 PRKCD TOLLIP PGM1 LGALS3 ARG1 AGPAT2 RAB4B DNASE1 PTAFR ORMDL3 HSPA1B ABR ANPEP SYK COMMD3 STX11 TXNDC5 DNASE1L1 PGRMC1 FOS CST3 CD59 ALDH3B1 MYO1F PYCARD KMT2E TOM1 IRAK4 CD14 CANT1 DPP7 LTF ITGB2 VAT1 F2 CTSD DYNLL1 SCNN1B CKAP4 TMC6 ALDOC LAMP1 MAN2B1 CTSG ATP8B4 TUBB4B LYST CXCL8 PTGES2 GUSB CTSH NBEAL2 CD177 AGA PIGR S100A9 ATP6V0C TUSC2 TREM1 SERPINB6 PSMB1 CXCL5 SYNGR1 ABCA13 HSPA1A STXBP2 PDXK CEP290 NDUFC2 PFKL CDC50A PYGB CSTB CAT CXCL1 FUCA1 IMPDH2 CFD PRDX4 TMT1A VAMP7 GSN WDR1 JUNB PSMC3 PTPN6 IMPDH1 PKP1 CTSB JUP CYBA PIKFYVE AMPD3 JUN ALDOA CAPN1 LAMTOR2 ITGAM BCR GALNS JAGN1 DBNL CYB5R3 DNAJC5 ACAA1 STK11IP LAMTOR1 QSOX1 NAPRT PTPRN2 TCIRG1 MVP AP2A2 ELANE F2RL1 EEF2 GAA GSTP1 APEH NME2 DNASE1L3 POMC NIT2 MYD88 PRAM1 APRT GSDMD RAB24 MLEC S100P

Column: jciinsight-6-147535-s231.xlsx-Table_S10-Unnamed_1
Caption: Supplemental Tables 1-16
Genes (36): GBP1 IFIT3 SOCS1 TRIM5 OAS1 OAS3 IFIT2 CD80 CNTF OASL ADAR OAS2 ZEB1 LEPR RSAD2 IL15RA CXCL10 CSF1 TRIM38 STAT1 MX1 F13A1 IFIT1 CEACAM1 XAF1 AIM2 CXCL13 IFI6 TNFSF8 IRF4 TRIM22 CXCL9 STAT2 IL12RB2 IRAK2 LRRK2

Column: jciinsight-6-147535-s231.xlsx-Table_S10-Unnamed_2
Caption: Supplemental Tables 1-16
Genes (22): CNTF XAF1 OAS1 CD80 IFIT2 OAS2 IFIT1 TRIM5 IL12RB2 MX1 IRF4 RSAD2 GBP1 STAT2 IFIT3 CXCL13 IRAK2 TRIM22 OASL STAT1 OAS3 CSF1

Column: jciinsight-6-147535-s231.xlsx-Table_S10-Unnamed_3
Caption: Supplemental Tables 1-16
Genes (21): CNTF OAS2 LEPR IRAK2 JAK2 CD80 TRIM5 OASL LRRK2 CCR5 ADAR IRF4 XAF1 OAS3 TRIM38 CBL F13A1 TRIM22 TRIM25 OAS1 FASLG

Column: jciinsight-6-147535-s231.xlsx-Table_S10-Unnamed_4
Caption: Supplemental Tables 1-16
Genes (20): IFIT2 TRIM22 OAS3 IRF4 IFIT3 GBP1 OAS2 RSAD2 CSF1 STAT2 STAT1 IFIT1 CXCL13 OAS1 XAF1 IFI6 TRIM5 MX1 IRAK2 OASL

Column: jciinsight-6-147535-s231.xlsx-Table_S10-Unnamed_5
Caption: Supplemental Tables 1-16
Genes (42): CXCL13 CXCL10 CD80 IRAK2 CCR1 OAS1 TANK LMNB1 POU2F1 JAK2 CBL IRF4 LRRK2 CXCR2 F13A1 CCR2 GBP1 LEPR OASL STAT2 RSAD2 TRIM5 TNFSF14 IFIT2 IFIT1 XAF1 TRIM25 CCR5 ZEB1 CNTF OAS3 OAS2 CEACAM1 FASLG IRAK3 IL12RB2 MAP2K6 TRIM38 ADAR IFIT3 STAT1 TRIM22

Column: jciinsight-6-147535-s231.xlsx-Table_S11-Supplementary_Table_S11_Differentially_expressed_genes_of_the_neutrophil-mediated_immunity_from_total_leukocytes_from_COVID-19_patients_GSE157103
Caption: Supplemental Tables 1-16
Genes (11): JUN NAPRT JUNB TXNDC5 CYBA DPP7 ABCA13 LTF ATP8B4 SLC27A2 ENPP4

Column: jciinsight-6-147535-s231.xlsx-Table_S11-Unnamed_1
Caption: Supplemental Tables 1-16
Genes (9): SLC27A2 TXNDC5 PGRMC1 ABCA13 CEP290 NAPRT JUN ENPP4 ATP8B4

Column: jciinsight-6-147535-s231.xlsx-Table_S11-Unnamed_3
Caption: Supplemental Tables 1-16
Genes (13): PGRMC1 ABCA13 AGPAT2 TXNDC5 ENPP4 HSPA1B NAPRT DPP7 JUNB CYBA SLC27A2 ATP8B4 JUN

Column: jciinsight-6-147535-s231.xlsx-Table_S11-Unnamed_4
Caption: Supplemental Tables 1-16
Genes (5): NAPRT LTF SLC27A2 TXNDC5 ABCA13

Column: jciinsight-6-147535-s231.xlsx-Table_S11-Unnamed_5
Caption: Supplemental Tables 1-16
Genes (11): LTF JUN TXNDC5 NAPRT ENPP4 ABCA13 SLC27A2 ATP8B4 MIF DPP7 CEP290

Column: jciinsight-6-147535-s231.xlsx-Table_S12-Supplementary_Table_S12_Official_name_and_function_of_the_differentially_expresssed_genes_associated_with_cytokine-mediated_signaling_pathway_Y_Yes
Caption: Supplemental Tables 1-16
Genes (133): TRIM31 DUOX2 ADAR CCL3 TRIM21 TEC IL7R IL2RB SOCS1 CEACAM1 LCP1 CD40LG ZEB1 CCL22 NANOG MAP2K6 POU2F1 GBP1 IL20RB CNTF ST18 CCR1 CXCL11 MX2 OAS3 MSN OAS1 CXCL6 IFIT1 CCL2 STAT1 IFIT2 IL10RA TRIM25 OASL CCND1 IL1RAP IL2RA BGN PML TRIM34 CXCR1 ZNF675 ITGAX TNFRSF9 CIITA F13A1 CXCR2 IRAK3 PSMB9 GBP2 IL18BP CXCL12 IL21R HGF NR4A3 AIM2 IL15RA ISG15 JAK2 IRF8 JAK3 IFI6 IL12RB2 TNFSF8 CSF2RA CCL8 TRIM5 CCL5 IRAK2 INPP5D BIRC2 TNFSF15 IFIT3 CSF1R CCR5 XAF1 LMNB1 ITGAM STAT4 MTAP IFITM2 CCR2 TANK CD80 BCL2 IL1RN IL18RAP CD86 IRF7 STAT2 LEPR SOD2 SOCS2 FYN CCL4 CASP1 FASLG CSF1 CXCL10 OAS2 TNFSF13B MX1 TNFSF14 CD300LF IFI35 TRIM38 IFITM1 IFI30 FLRT2 BST2 RSAD2 IRF4 OPRM1 BIRC3 CBL BTK IFITM3 PLVAP CD36 OPRD1 CSF2RB TRIM22 IL1B FCGR1A IL2RG RNASEL IL12RB1 ISG20 CXCL9 CD4 CXCL13 LRRK2

Column: jciinsight-6-147535-s231.xlsx-Table_S13-Supplementary_Table_S13_Official_name_and_function_of_differentially_expressed_genes_associated_with_neutrophil-mediated_immunity_Y_Yes
Caption: Supplemental Tables 1-16
Genes (112): SLPI PKP1 QSOX1 MVP ATP8B4 IMPDH1 VAT1 PTGES2 ABCA13 PRDX4 NME2 PYCARD S100P LTF CSTB LRG1 DNASE1L1 PSMC3 AMPD3 PSMB1 FUCA1 DYNLL1 GSDMD MLEC ENPP4 PFKL PIGR PSMA2 SVIP DGAT1 PDXK CEP290 LGALS3 DPP7 CXCL8 RAB4B MAN2B1 ALDOA ATP6V0C JUNB ALDH3B1 STXBP2 NAPRT NBEAL2 TXNDC5 TCIRG1 CTSD SYNGR1 SERPINB6 LAMTOR2 ACAA1 DBNL NIT2 GAA DDOST CTSB HSPA1B PRKCD TOM1 DNAJC5 PGM1 S100A9 PPIE CKAP4 TOLLIP ALDOC APEH GALNS GSN AGPAT2 CAPN1 HSPA1A GUSB CTSH STK11IP NDUFC2 JUN CD14 GSTP1 COMMD3 LAMP1 AGA TMC6 AP2A2 LAMTOR1 PTPN6 ORMDL3 TUBB4B CANT1 CD59 CYBA PYGB RAB24 ACTR1B APRT PDAP1 FOS CYB5R3 ANPEP HMOX2 JUP IMPDH2 SLC27A2 PTPRN2 CAT CST3 MIF CFD EEF2 PGRMC1 CDC50A TMT1A

Column: jciinsight-6-147535-s231.xlsx-Table_S14-Unnamed_9
Caption: Supplemental Tables 1-16
Genes (16): MLEC AMPD3 CST3 GUSB DNASE1L1 DGAT1 PPIE ATP6V0C PSMA2 PGM1 PSMB1 SVIP FUCA1 CDC50A RAB24 SERPINB6

Column: jciinsight-6-147535-s231.xlsx-Table_S15-Unnamed_1
Caption: Supplemental Tables 1-16
Genes (106): TRIM34 CCL4 CXCL12 IL15RA IL1RAP IFI6 CCL22 TNFSF8 IFITM1 ITGAM TRIM31 RSAD2 IFITM2 GBP2 CSF1R FCGR1A MX2 FASLG FLRT2 BGN CCR1 TRIM21 IFIT3 INPP5D FYN IL7R CXCL10 CCL5 CXCR2 CIITA CD80 IRF4 TRIM22 OASL IFIT1 TRIM5 IFIT2 TRIM25 IFI35 IRF7 IL20RB MX1 TANK AIM2 CCL3 ISG20 BIRC3 MTAP IL1RN IRAK2 XAF1 TRIM38 DUOX2 TNFSF14 IRAK3 LMNB1 CCL8 CD86 IFI30 CSF1 IL18RAP IL2RA OAS3 BST2 CCL2 CEACAM1 CD4 IL12RB2 CXCL9 STAT2 CD36 CSF2RB MAP2K6 IL12RB1 IL10RA SOCS2 OAS2 OPRD1 OAS1 ISG15 CCND1 BCL2 IRF8 STAT1 IFITM3 PSMB9 JAK3 IL18BP STAT4 ITGAX CXCL13 CSF2RA CCR2 HGF GBP1 ST18 SOD2 ADAR CXCL11 JAK2 PML CASP1 TNFSF13B IL1B NR4A3 SOCS1

Column: jciinsight-6-147535-s231.xlsx-Table_S15-Unnamed_2
Caption: Supplemental Tables 1-16
Genes (118): IL2RA SOCS2 IFI6 CCR5 TRIM21 MTAP IRAK2 BGN PSMB9 TRIM31 BIRC3 OAS3 TRIM5 IL18RAP NR4A3 TRIM34 CBL CD80 SOCS1 CXCL13 IL15RA ISG20 STAT1 OAS1 CNTF BCL2 ZEB1 CXCL11 IFIT1 JAK2 CD300LF CXCL9 IFI30 CXCR2 IL12RB2 CSF2RA F13A1 AIM2 IL21R TNFSF14 CCL4 FLRT2 CD36 TNFSF8 LEPR CCR1 CXCL12 IFI35 CCND1 TNFRSF9 IRF4 POU2F1 CCL8 XAF1 IL2RG GBP1 CCL3 CIITA BST2 IFIT2 IL1RAP IFITM2 ITGAM RSAD2 STAT4 ISG15 TEC TNFSF13B IFIT3 IL20RB PML IFITM1 MX2 SOD2 FCGR1A CXCL10 LRRK2 HGF TRIM25 CCL5 IRF7 IL1RN ADAR INPP5D IRF8 TNFSF15 TRIM22 OAS2 CXCL6 LMNB1 IL1B GBP2 ITGAX CASP1 IFITM3 IL10RA STAT2 TANK IRAK3 TRIM38 IL7R FYN CCL22 CD86 JAK3 OASL IL12RB1 ST18 MX1 MAP2K6 BIRC2 IL18BP CCL2 CCR2 CEACAM1 CSF2RB CSF1 DUOX2

Column: jciinsight-6-147535-s231.xlsx-Table_S15-Unnamed_3
Caption: Supplemental Tables 1-16
Genes (19): GBP1 ADAR MX1 STAT1 IFIT2 IFITM2 IFI6 IFIT3 ISG15 OAS1 OASL IFIT1 OAS3 IFITM3 TRIM25 STAT2 IFI35 BST2 PML

Column: jciinsight-6-147535-s231.xlsx-Table_S16-Unnamed_1
Caption: Supplemental Tables 1-16
Genes (47): HSPA1A CAPN1 TXNDC5 CSTB TCIRG1 HSPA1B JUNB CKAP4 PGRMC1 CTSB DBNL PDXK TMC6 S100P FOS JUN GSDMD ATP8B4 STK11IP VAT1 IMPDH2 GSN ACAA1 QSOX1 CD14 CANT1 COMMD3 CST3 PRDX4 S100A9 PYCARD ENPP4 PTPN6 MLEC JUP CFD LRG1 PSMA2 CDC50A LAMP1 RAB24 ANPEP CAT AMPD3 PGM1 MVP ALDOC

Column: jciinsight-6-147535-s231.xlsx-Table_S16-Unnamed_2
Caption: Supplemental Tables 1-16
Genes (69): GAA LRG1 TXNDC5 PYGB ANPEP GSN CTSH AP2A2 FUCA1 IMPDH2 LTF PYCARD MAN2B1 JUN SLC27A2 SVIP GSTP1 MLEC HSPA1A PIGR GSDMD MVP TMC6 CYB5R3 CTSD S100A9 JUP ENPP4 S100P TUBB4B PGM1 CSTB CAT NIT2 LAMP1 CFD ALDOC SLPI PTPRN2 PFKL DNASE1L1 RAB4B APEH RAB24 TOM1 FOS AGA CST3 GUSB CD59 ALDOA DBNL CTSB PRKCD SYNGR1 AMPD3 PDXK VAT1 PSMA2 ATP8B4 CD14 PDAP1 HSPA1B CKAP4 QSOX1 TMT1A CANT1 JUNB PKP1
